Paper: PMC8257792
Source: Rummagene, which extracts columns of genes from supplementary tables. Genes are given as human symbols even where the study used another organism, and not in the table's order.

Column: 41418_2021_745_MOESM8_ESM.xlsx-Gene_list_with_IDs-Gene_names_primary
Caption: (Plk1), and members of the PP1 and PP2A phosphatase families [22, 25] (Supplementary Table **S5**)  Supplementary Table S5
Genes (84): MIS18BP1, INCENP, PPP2R2A, PPP1R3A, PPP1CB, ITGB3BP, PPP1CA, CENPS, CENPI, CLASP1, KNSTRN, PPP1R3E, CENPX, CENPVL1, CENPO, CENPH, CENPW, DSN1, CENPL, CENPA, BUB1B, PPP1R9A, TPR, CENPP, NSL1, PLK1, MAD1L1, CENPC, TTK, ZWINT, KNL1, PPP2CB, SPC25, SKA2, BUB1, PPP2CA, PPP2R1B, ZWILCH, SGO2, PPP2R3A, NDC80, MAD2L2, SKA3, CENPT, KNTC1, PPP2R1A, CENPB, CENPK, BUB3, MASTL, OIP5, CENPQ, SGO1, PPP2R5A, PPP1R1C, MIS18A, HJURP, PPP1R1A, BIRC5, MAD2L1BP, CENPU, CDCA8, PPP1CC, CLASP2, CENPE, PPP1R16A, PPP1R1B, AURKB, SKA1, MIS12, CENPVL3, PPP2R5E, CENPV, CENPS-CORT, HASPIN, CENPN, CENPF, SPC24, PMF1, CENPM, ZW10, NUF2, MAD2L1, PPP1R10

Column: 41418_2021_745_MOESM8_ESM.xlsx-Gene_list_with_IDs-Ensembl_ID
Caption: (Plk1), and members of the PP1 and PP2A phosphatase families [22, 25] (Supplementary Table **S5**)  Supplementary Table S5
Genes (82): CENPK, NUF2, CENPI, TTK, SGO2, PPP1R16A, PPP1CC, PPP1CB, SPC25, CENPV, CENPW, CENPP, CENPS, MASTL, SGO1, PPP2R2A, ZWINT, CENPO, MAD2L2, CENPC, SKA2, MIS18BP1, SKA3, INCENP, CENPM, PPP1CA, CENPVL1, MAD2L1BP, HASPIN, CENPN, PPP1R3A, NSL1, PPP2R5A, CENPU, TPR, PPP2R3A, OIP5, PLK1, PPP2CA, KNL1, BUB1B, CLASP1, KNSTRN, PPP2CB, MAD2L1, BIRC5, DSN1, CENPT, CENPE, CENPX, ZWILCH, CENPL, BUB3, CENPA, SPC24, PPP2R1B, SKA1, CENPH, CENPF, PMF1, CENPB, MIS18A, NDC80, MAD1L1, CLASP2, AURKB, PPP2R5E, PPP1R1C, PPP1R1B, CDCA8, KNTC1, ZW10, CENPVL3, ITGB3BP, PPP1R9A, BUB1, PPP1R3E, HJURP, PPP2R1A, MIS12, PPP1R1A, CENPQ
